Gene lists read by software from the paper's tables and supplementary files (Rummagene). Names were converted to human gene symbols, whatever the organism studied; row order is not kept.

Genes (69): ACVR2B, ACVRL1, AMIGO1, ANTXR2, APP, ASGR1, ATP5F1B, ATP6AP2, BCAM, BMPR2, CADM4, CD1D, CD44, CELSR2, CSF1, CUL5, EBP, EFNA1, EFNA3, EPHA2, EPOR, ESAM, FGFR1, FZD4, FZD5, GPC1, GPR135, IGF1R, IL11RA, IL17RA, IL3RA, ITGA6, KCNJ2, KDR, KLRG1, KREMEN1, LAMA5, LGR4, LOXL3, LRP11, LRP8, LTB4R, LTB4R2, M6PR, MCC, NEO1, NLGN2, NOTCH2, OSMR, PCDH17, PLXNA1, PLXNA2, PTCH1, PTPRF, PVRIG, RXRA, SCARB1, SEC63, SEMA3F, SLC1A5, TLR1, TNFRSF11A, TNFRSF14, TNFRSF1B, TRIM27, TRPV1, UNC5B, VAC14, ZNRF3
Column: 41420_2023_1345_MOESM12_ESM.csv--Unnamed_0
Caption: 69 receptor genes participating in the above three processes (Fig. 1A and Supplementary Table **S4**)  Supplementary Table S4

Genes (831): A1BG, A4GNT, AANAT, ABCA12, ABCB11, ABHD18, ABRA, ACADS, ACE, ACKR4, ACOT8, ACOT9, ACOXL, ACP4, ACSM4, ACTL7B, ACY1, ADAMTS12, ADAMTS3, ADGRF5, ADGRG1, AEBP1, AJM1, AKAP6, AKIRIN2, ALKBH5, AMIGO2, AMTN, ANAPC11, ANGPTL8, ANKRD42, ANO1, ANPEP, ANXA11, AOAH, AP1S3, AP3S1, APOBEC1, AQP8, AREG, ARFIP2, ARHGAP29, ARK2C, ARL16, ARPC5L, AS3MT, ASAH2B, ASB5, ATF5, ATG101, ATP6V0A1, B4GALNT2, BAG4, BANP, BARX1, BBS7, BCAT1, BCL2L14, BCLAF3, BCS1L, BEX3, BHLHA15, BIVM, BKGD, BMP10, BNIP1, BNIP3, BOLA2B, BRIX1, BRPF1, BSCL2, BSN, BTF3, BTF3L4, BTNL8, C14orf132, C19orf67, C1QTNF1, C1orf185, C1orf52, C2CD4A, C4orf46, C6orf141, C8B, CABCOCO1, CALB1, CALHM5, CAMK2N1, CAMKK1, CARD16, CASP5, CASS4, CBLC, CBLL2, CCAR2, CCDC169, CCDC179, CCDC190, CCDC195, CCDC63, CCK, CCNO, CCNQ, CCT6A, CD248, CD3D, CD70, CD8B2, CDC42BPG, CDC42EP2, CDC42EP5, CDC5L, CEACAM7, CEMIP, CENPVL1, CFAP20, CFAP300, CFAP53, CFAP73, CFAP92, CFD, CFH, CFP, CGB2, CGB8, CHAC1, CHI3L1, CHMP2B, CHRNA9, CIAO2A, CIMIP6, CISD1, CLDN6, CLDN9, CLEC17A, CLEC18C, CLEC20A, CLEC2L, CLEC4G, CLEC4M, CLMN, CNPY3, COA8, COCH, COL12A1, COL13A1, COMMD3, COMMD6, CORO1C, CRHR2, CRLF3, CRYBG1, CSAG3, CSRP3, CST8, CTAGE15, CTAGE6, CTSL, CTU1, CXCL1, CYB561A3, CYB5R3, CYLC1, DAW1, DBF4, DCAF8L1, DCP1A, DCTPP1, DDI1, DDX21, DDX39A, DDX50, DDX53, DEDD2, DEFB105A, DEFB113, DEFB119, DEFB128, DENND2D, DGAT1, DHODH, DMRTB1, DNAAF1, DNAJB9, DOK2, DPH3, DPH6, DPY30, DPYSL3, DRAXIN, DUSP12, DUX4, DYDC2, DYNC1LI1, DYNC2I1, DYNLL1, EGFL6, EIF2S3B, EIF3D, EIF4A1, EIF4EBP1, EIF5AL1, ELAC1, ELAVL4, ELF4, ENDOG, ENO2, ENTPD4, EOMES, ERICH3, ESS2, EXOC3L4, EXOSC2, EXOSC7, F8A3, F9, FAAP100, FAM133A, FAM149A, FAM162A, FAM216A, FAM9B, FANK1, FBH1, FBLN7, FBXO21, FFAR3, FHIP1A, FKBP3, FOLR3, FOXA3, FOXE3, FOXP3, FRG2, FUBP1, FUT7, GADD45G, GADD45GIP1, GAGE12C, GAGE12D, GAGE12G, GALNT17, GARIN3, GATA3, GBE1, GCGR, GDF3, GFUS, GGNBP2, GIMAP1, GJB4, GLIS2, GLMN, GLRX3, GLYATL3, GML, GNA15, GOLGA8Q, GPBAR1, GPR42, GPSM3, GRAMD2A, GRAMD2B, GRB7, GRIPAP1, GRPEL1, GTPBP4, H2AC13, H4C13, H4C6, HAO1, HBE1, HBZ, HDGFL3, HEPACAM2, HGD, HIRIP3, HJV, HMGA1, HMX2, HNRNPA0, HNRNPCL2, HOXA2, HOXA4, HOXA7, HOXB2, HPRT1, HSD3B7, HSFX4, HSPA6, HSPE1-MOB4, ICE2, IFI16, IFI30, IFT22, IFTAP, IGFBP7, IGSF10, IK, IL11, IL12RB1, IL1R2, IL1RN, IL20, IL4, ILF2, IMPDH2, INHBA, INKA2, INSIG2, INTS11, IPO9, IQCC, IQCF2, IRF2BP1, IRX3, ISLR2, ITGA3, ITIH2, IZUMO2, IZUMO3, JRKL, KCNE1, KCNE5, KCNJ14, KCNK9, KCP, KCTD19, KDM7A, KIAA0040, KIF5B, KISS1R, KLF10, KLHDC7B, KLRC3, KMT2D, KRIT1, KRT23, KRT24, KRT5, KRT77, KRTAP19-1, KRTAP19-5, KRTAP4-2, KRTAP5-3, KRTAP5-5, KRTAP6-2, KRTAP9-2, LAT2, LCK, LCMT2, LCT, LDAH, LDHA, LDHAL6B, LGALS7B, LHX3, LMLN, LONRF3, LPL, LPO, LRRC30, LRRC43, LRRC75A, LRTM3, LSP1, LTA, LTA4H, LTK, LYAR, LYPLA1, LYRM4, MAF1, MAGEA1, MAGEA9B, MAGEB1, MAJIN, MAP1LC3B2, MARVELD2, MASP2, MATK, MC4R, MDH1, MEDAG, MEIS3, METAP1, METTL18, METTL22, METTL6, MICOS10-NBL1, MICOS13, MIER1, MIF, MIMS1, MINDY1, MIOX, MIX23, MMP13, MMP24, MMRN1, MORN1, MPLKIP, MREG, MRGPRG, MRM1, MRM3, MRPL42, MRPL47, MRPS10, MRPS14, MRPS15, MRPS17, MRPS18C, MRPS22, MRPS24, MSRA, MT-CO2, MT1HL1, MTCL3, MTCP1, MTRFR, MTX2, MUC5B, MYBPC2, MYCL, MYH15, MYH2, MYOF, MYOM2, N4BP3, NAA20, NALF2, NATD1, NCBP2AS2, NCEH1, NDUFAF1, NDUFB11, NDUFS4, NECTIN4, NEXMIF, NFKBIL1, NHP2, NKG7, NKX2-5, NKX3-1, NLE1, NLRP2B, NLRP7, NOC4L, NOL4L, NOP16, NOP53, NOP58, NOX4, NPAS2, NPIPB3, NPIPB5, NPIPB8, NPM1, NPM3, NR1I3, NRG3, NSD2, NSUN7, NTN4, NUBP1, NUDT3, NWD2, OASL, ODF1, OFD1, ONECUT3, OPRPN, OR10G3, OR14A16, OR1S1, OR2M5, OR2S2, OR4L1, OR4S2, OR51A4, OR51C1, OR51G1, OR52B4, OR52K1, OR5AC2, OR5B12, OR5M3, OR5T2, OR6A2, OR8G1, OR9Q1, ORMDL1, OSGEPL1, P2RY10, P3H3, PABPC4, PAK1IP1, PARL, PARVB, PBX4, PCCB, PCDHB2, PCDHGA7, PCID2, PCLAF, PDCD1, PDCD2, PDCD5, PDHA1, PDLIM1, PDP1, PDX1, PEBP1, PERM1, PFKP, PGA4, PGK1, PGLYRP3, PHACTR3, PHB2, PHLDA2, PHPT1, PID1, PIP4P1, PITPNA, PITPNM3, PLA2G1B, PLA2G3, PLA2G5, PLAAT5, PLAC9, PLAGL1, PLEK2, PLPBP, PLPPR1, PLPPR3, PMEL, PMM2, PMPCA, PNMA6F, PNO1, PNRC2, POLM, POLR1F, POMGNT2, POMP, POP4, PPDPFL, PPFIA4, PPID, PPP1R2, PPP1R27, PPY, PRADC1, PRELID3B, PROSER2, PRPF4, PRR16, PRR20C, PRR20D, PRR22, PRR23D2, PRR29, PRR36, PRSS51, PRTN3, PSG4, PSMB11, PSMB3, PSMD6, PSORS1C2, PTCD2, PTGER3, PTGES3L, PTGES3L-AARSD1, PTPN22, PTRH2, PTTG1, PUS1, PYM1, RAB11FIP5, RAB29, RAD51AP2, RAD9A, RALY, RAN, RASD1, RASL11A, RASSF9, RBBP5, RBM26, RCL1, RETREG1, RETREG3, RGMB, RGPD2, RGS9BP, RIDA, RMND1, RMND5B, RNASE12, RNF223, RNF225, ROPN1, ROR1, ROR2, RORC, RPF1, RPL23, RPL26L1, RPL29, RPL39, RPL7A, RPP38, RPS9, RRH, RRP7A, RSL1D1, RSRC1, RTL9, RTN4RL1, RUMY3, S100A10, SBK2, SCAND1, SCART1, SCGB1D1, SCNN1A, SCYGR6, SDHAF3, SDHAF4, SDS, SEC31A, SECISBP2, SEMA4A, SERAC1, SERPINB7, SGF29, SGMS2, SH2D1A, SH2D2A, SHISA8, SHISAL2B, SHOX2, SIGLEC6, SKOR1, SLA, SLC15A4, SLC25A19, SLC25A52, SLC2A1, SLC30A3, SLC47A2, SLC9A5, SLC9C1, SMCO2, SMDT1, SMIM23, SMIM28, SMYD3, SNAPC2, SNRK, SNRNP27, SNRPE, SNX6, SPACA7, SPAG4, SPAM1, SPANXN5, SPATA31A3, SPATA31A6, SPATC1, SPCS1, SPINT1, SPINT3, SPMIP10, SPMIP3, SPMIP4, SRFBP1, SRP19, SRPRA, SRPX2, SRSF1, SRSF12, SSTR3, SSU72L1, SSU72L5, SSX2B, ST3GAL1, ST8SIA6, STOML3, STUB1, SUN5, TAF11L10, TAF11L6, TAF11L7, TAGAP, TAS1R1, TAS2R42, TBC1D10A, TBC1D22A, TBC1D3D, TBCC, TBPL2, TBX18, TBXT, TCP1, TCP11X2, TDRD7, TEAD2, TEAD4, TECTA, TENT4B, TEX22, TEX30, TEX55, TFAM, TFAP2A, TFAP2C, TGFBR3L, TGIF1, TGM4, TGM5, TH, THAP2, THUMPD3, TIGD1, TIMM23B, TIMM8A, TIMM9, TLR10, TMEM17, TMEM203, TMEM250, TMEM263, TMEM52, TMEM72, TMPRSS6, TNFRSF12A, TNFSF10, TOX2, TP53TG3D, TP53TG3E, TP63, TPI1, TRAM1L1, TRAPPC5, TRIM52, TRIM63, TRIR, TRPM8, TSPAN2, TSPO, TSSK2, TSTD2, TTC19, TTC6, TTPA, TTR, TUBA4A, TXNDC2, TXNDC9, TXNL1, UBA5, UBASH3A, UBE2E2, UBE2N, UGT1A3, UGT1A7, ULBP3, UPK1A, UPK3A, UPK3B, UPRT, UQCC2, USP17L17, USP17L20, USP17L25, USP43, USPL1, VCY, VDAC2, VIPR2, VIT, VMP1, VPREB1, VPS4B, VSIG10L, VTA1, VWA3A, WAS, WASHC3, WDR18, WDR43, WDR53, WDR54, WDR97, WDSUB1, WNK4, WNT11, WRAP53, XK, XRCC6, XTBD1, YAP1, YARS2, YIPF5, YJU2B, YOD1, YPEL1, YWHAQ, ZAR1L, ZCCHC12, ZCCHC7, ZCCHC8, ZCRB1, ZFP36L1, ZFYVE1, ZNF2, ZNF3, ZNF394, ZNF502, ZNF525, ZNF560, ZNF589, ZNF684, ZNF75A, ZNF766, ZNG1A, ZNG1E
Column: 41420_2023_1345_MOESM14_ESM.xlsx-NEO1_Correlated_Genes-GENE
Caption: two datasets. Subsequent pathway analysis enriched the YAP-TAZ pathway (Fig. 6A and Supplementary Table **S6**)  Supplementary Table S6

Paper: PMC9902585
